Source: Rummagene, which extracts columns of genes from supplementary tables. Genes are given as human symbols even where the study used another organism, and not in the table's order.

Genes (15): STX19 DST AR SLC24A5 TRIO PEAR1 JCAD NCCRP1 SPATA31H1 UBR2 OXGR1 FBXW7 HRAS HAUS6 FOXRED2
Column: v1.xml-Table_1-Unnamed_0

Paper: PMC4083840
